Source: Rummagene, which extracts columns of genes from supplementary tables. Genes are given as human symbols even where the study used another organism, and not in the table's order.

Genes (8): AFP, GAPDH, NKX2-5, POU5F1, SMN1, SOX17, SOX2, TNNT2
Column: sj-docx-1-tej-10.1177_20417314251383006.docx-0-Gene

Paper: PMC12559640
